Paper: PMC6413340
Gene lists read by software from the paper's tables and supplementary files (Rummagene). Names were converted to human gene symbols, whatever the organism studied; row order is not kept.

Column: mmc1.docx-0-Upregulated
Caption: Supplementary material
Genes (8): BMP2, CYBB, DAB2, KRT19, LIF, NRP2, RUNX1, SRPX2

Column: mmc1.docx-1-Downregulated
Caption: Supplementary material
Genes (24): ASMTL, C9orf152, CLIP4, ENTPD8, EPHX2, HLF, HSPA13, IL11RA, IRF8, KNDC1, KYAT3, LRIG1, NOXA1, NR3C2, PAPLN, PAQR6, PIWIL1, POU2AF3, PRKAB2, PROB1, SIPA1L2, TLDC2, TNFSF13, TSTD1

Column: mmc1.docx-4-Unnamed_0
Caption: Supplementary material
Genes (31): BCAM, CCN2, CDH1, CDH3, COL4A2, COLGALT1, DAG1, FGB, HSPG2, ITGA2, ITGA5, ITGB1, ITGB5, LAMA3, LAMA5, LAMB1, LAMC1, LAMC2, MEGF9, MUC5AC, NECTIN1, PCDHGB1, PLOD1, PLOD3, PLXNB1, PLXNB2, PODXL2, PVR, SCARB1, TENM3, TINAG
